Paper: PMC12296782
Gene lists read by software from the paper's tables and supplementary files (Rummagene). Names were converted to human gene symbols, whatever the organism studied; row order is not kept.

Column: 13428_2025_2750_MOESM1_ESM.docx-5-Item
Genes (9): SP1, SP2, SP3, SP4, SP5, SP6, SP7, SP8, SP9
